Paper: PMC5021573
Gene lists read by software from the paper's tables and supplementary files (Rummagene). Names were converted to human gene symbols, whatever the organism studied; row order is not kept.

Column: v1.xml-Table_1-Gene
Genes (6): MYH14 MYH9 MYO15A MYO3A MYO6 MYO7A
